Paper: PMC9618568 (part 7 of 47)
Source: Rummagene, which extracts columns of genes from supplementary tables. Genes are given as human symbols even where the study used another organism, and not in the table's order.

Column: 41467_2022_34255_MOESM10_ESM.xlsx-PT1-Unnamed_0
Caption: an 80% confidence threshold for low-resolution cell-type assignment to remove heterotypic doublets (Supplementary Fig. **7**)  Supplementary Data 7
Genes (2439): MAP2K3, SPINT2, SLC2A9, NCOR2, NPHP4, PTK7, JADE2, GABRG3, SLC24A3, PLCL2, DPP6, CREB3L2, SUSD3, LIMS1, TTBK1, ENTPD5, DNASE1, SFXN5, PLCXD3, KLHL1, FGFR2, SHMT1, KAT8, OSMR, CFAP74, MVB12B, MYH9, PIBF1, UCN3, KRT7, IWS1, ITGA3, MAP3K3, PECR, SUSD2, ANXA11, TGFB2, TLE1, LRP5, PAX8, COLEC11, SAE1, EML2, CAT, KCNJ5, ARID1B, SGIP1, SGK3, GOLM1, HEG1, PRKG1, GTF2IRD1, C1QTNF3, CTNNAL1, ST6GALNAC2, MEIS1, HOXB4, SYT8, TAF4, FOXP4, MARCHF10, MAPK8IP3, SLC22A7, ST8SIA5, SPOCK1, FAM228B, SDHC, AQP3, GATA3, TNFRSF21, PCDH1, CLDN10, BCAS3, HS6ST1, KLHL13, SLC5A2, PAK4, SERPINB11, ERCC1, TGFBR3L, MAPK4, DEPDC7, EVA1A, GRAMD1B, NID2, PHGDH, MEP1B, STOX2, ALDH1A2, RUFY3, CDH1, BTBD7, AHCY, STX3, ARHGAP24, SLC25A47, MAP7D1, BCL11B, SLC38A10, ANK2, SMOC2, PLIN2, SEMA5A, C3orf52, MYCN, COL9A3, KCNIP1, SLC8A1, ATG10, TMEM174, SLC37A3, MISP, TRIM63, GSTM5, RAB8B, TACC1, AKNA, ARHGEF28, ACOT11, DAP, HECW1, NET1, MAL, MEF2D, PDZD8, SPECC1, SEMA3C, IQSEC2, SEMA4G, CALM1, CABLES1, SLC5A12, NHEJ1, ST3GAL6, DENND2A, CIITA, GPSM1, AMN, GAPVD1, GTF3C1, CYP27A1, LGALS2, GALNT11, SYTL3, HGD, SLC29A1, ANKIB1, FAM151A, PIP5K1C, METTL9, PROX1, PNPLA3, SLC23A1, KIAA1755, CAMTA1, CYRIB, ATP6V1B1, DISP1, SCRN2, ATP6V0E1, PTDSS1, NOP9, AZGP1, ACOXL, FABP1, SLC16A10, IFT88, LITAF, LMO1, PHLPP2, PLXDC1, RAPGEF5, BACH2, WNK2, SLIT2, TM6SF2, ZNF689, BDH2, KCNT2, MAPRE1, FUT6, ELK3, CAPN13, KYNU, CDK14, BACE2, TENM4, CLEC11A, DBN1, MXRA7, RNF180, SYT6, KCNMB4, KIAA0040, RERG, SLC29A2, PLEKHH2, KLF15, UVRAG, SPC24, MNT, RUNDC3B, FGD3, NRG2, ARHGAP23, CNTN3, MCF2L2, CCND3, IQCK, ATP1A1, AMPD3, PTGFR, ACOT9, RAP1GAP2, ATP7B, LIMCH1, TEAD3, ACO1, CLDN7, BAIAP2L2, SETD3, LYPD6, MAPT, ADCY9, PPM1H, S100A11, OMA1, MIOX, RIN2, ALKBH5, NECTIN2, NRP1, CTIF, RELL1, KAZN, USP36, TECPR2, POU3F3, LIMS2, PDHX, BDKRB2, HOMER1, APBB2, PLXDC2, ABCA4, LYPD6B, PLXNA2, TFEC, CCDC192, SLC16A7, UGT1A1, FN3K, CDCP1, SLC51A, TRMU, SLC1A2, PDZK1, SLC7A9, LEPROTL1, JAML, PPP1R12C, MYO9A, DNM3, BACH1, LPCAT1, GLIS1, CHRNA4, PCLO, KIAA1671, BARX2, TMEM45B, MAP2K6, SGPP2, TANGO2, TMEM213, AMZ1, MGAM, TRIM10, SH3BP4, GNAI1, C1orf198, AKT3, CPAMD8, SLCO3A1, IL31RA, NECAB2, MSH3, MROH7, EXPH5, PLCB1, DCUN1D3, POC1A, SLC17A4, ANPEP, RAI1, USP2, GNA12, GRIN2B, SLCO2A1, VEPH1, LNX1, PCBP3, DOP1B, TBXAS1, ZKSCAN1, GPC5, UPB1, SH3BP5, FZD5, CLDN16, ACSM2A, THADA, FAM131C, CYP4F12, ATXN7L1, MAOA, ADCY5, NMNAT2, BTG2, AUTS2, PAH, FGF13, UTP4, EML4, EFNA1, ALAD, HERC4, SLC37A4, ZNF236, POU2F3, KSR2, PIGQ, FRMD1, LRRC7, MAFF, CFAP90, IPCEF1, EHMT1, FAM81A, EPS15L1, TTC7A, TNIK, LRP6, PXDN, USP13, SLC27A1, OBSCN, WNT9B, HK1, SLC35E3, CACNA2D2, DRC11, SLC35F1, SLC22A24, AGXT2, UGT2A3, ARHGEF19, XYLB, PPP1R9B, GRM1, PTH1R, ENPP3, PDE7B, ATP8B4, CUX1, PRICKLE1, PRDM10, SLC38A11, SCN9A, ERI3, DMXL1, HAAO, DUSP9, DEFB1, SLC22A8, TMEM61, RXRA, SSH2, PDE1A, NTMT1, SLC12A3, AGPAT2, CLDN14, TASP1, TMEM150B, ZEB2, ITPKB, ZBTB4, FXYD2, SLC7A5, CUBN, ACSF2, MIA2, PRKCZ, SQOR, FBP1, EPN1, PIK3C2B, GDPD4, DYNC2H1, RGN, WDFY3, PLS1, SIGIRR, TSC2, CFAP69, ANK3, FAM20C, MRTFA, STK39, TFEB, NDUFAF6, ABCC2, GLG1, TRPM3, CNDP1, RDH5, SLC34A1, LRRN4, MYORG, OR9Q1, MRLN, PLG, ULK1, OSBPL8, FILIP1L, SELENOI, TRPM4, GRB2, CRK, NUDT4, BHMT, SHANK2, TSC22D4, RFX1, RBFOX2, ACOX2, DACT2, WNT7B, MYO5A, HIP1, TLE2, TRPV4, CTSH, ZNF521, AHDC1, AGAP1, SAMD3, AGO2, THNSL2, FBXO34, IGFBP7, CACNA1E, FLT1, ABAT, CHSY1, CLRN3, TM7SF3, CEP57L1, CCDC73, SLC4A4, S100A2, CASZ1, GCOM1, EEFSEC, E2F3, THSD4, ATP6V1C1, ACY1, SLC26A1, EBF1, PROM2, LMCD1, DDO, ATP8A1, ALDH8A1, ARSB, CCSER1, CYP4A11, DCUN1D4, PACC1, AGRN, DRAM1, FRMD3, MYO7A, CCDC102B, PDK2, RBM33, CDH2, MME, KLHL20, SPNS2, SLC26A6, ACKR3, ALS2CL, CADPS2, TMC1, NAPA, CELSR1, FANCC, CLVS1, ITPR3, LARP1, PDGFC, GRIA3, INHBA, VAT1L, FAHD1, DAB2, SRSF4, MSRA, IRX5, SLC51B, FAABTP, SSPN, IQSEC3, DPYS, TYMS, SGK1, CARD10, PARVB, FER1L6, FOLR3, CARMIL3, PRAG1, TBC1D24, XKR6, CDK17, BUB1B-PAK6, SLC35F2, DENND3, VIT, IYD, HDAC7, SIPA1L1, TRABD2B, FECH, SEPTIN6, BMP2K, SLC22A23, SLC16A13, SNX18, CDH11, FOSL2, ADGRL2, SEMA6D, CACHD1, CLTA, SFXN4, RECQL5, TENT5B, PIPOX, ABCA1, DBH, CCDC158, TRAF3, SNRPD3, RBBP8, TEX2, CLK3, TRPC5, TRIM46, SFMBT2, SYNE3, CLNS1A, RIPOR3, LNPEP, TUBGCP3, TEN1, KIRREL1, IL1R2, PPP2R2D, CA12, IST1, LDLRAD4, CD24, HPN, RORA, TMOD3, MUC1, NT5C2, CASR, ROR1, SESN2, FGF1, RACGAP1, STUM, BID, MLLT3, PCDH15, LRRC75B, CREB5, ACTR3C, RBFOX3, EPDR1, GPR137B, C12orf75, RIDA, PNKP, CYTH3, GLYATL2, MBOAT1, WSCD1, INO80C, TTC39C, ADAMTS15, IHH, SH3RF2, CCDC88C, KLHL14, CNTN2, ATP11A, ANO1, ST20-MTHFS, SLC13A2, FAM114A1, STN1, ZFPM2, CDH9, MAP7D2, ZNF407, CCDC40, RAP1GAP, PBX3, TMEM116, HOXD10, SLC7A6, IFITM10, RBM38, CYP3A5, UMODL1, PTCHD4, PRKCH, ABHD6, PARP4, MTNR1A, FAM178B, SLC39A11, CHRM5, TMPRSS2, SLC23A2, SLC39A5, IGFBP5, FBLN5, CD81, RNF144A, SLC25A44, SPSB4, GCH1, SAMD5, KIAA0825, ACAD10, FAM135B, XPO7, DGKG, LBP, CCL15, ARNT2, GATA2, KYAT1, GPC4, CTPS1, LRRC43, OPTN, VPS4A, BFSP2, NEK4, MTURN, TCP11L1, HOXB2, NFIX, CACNA2D1, SDK2, VIL1, ESRRB, FAM167A, SNX10, SNX27, SLC22A11, SLC12A7, PDE8A, CES2, SCARB1, SLC35D4, TMPRSS4, PPARGC1B, CDC40, TEC, C17orf67, HPD, CLMN, SNTG2, CROCC2, GPHN, MALT1, NOL11, OSBPL3, ELFN2, PRPSAP2, CHTF8, TTLL5, GALNT16, ACSS1, PAG1, MFHAS1, NPLOC4, LGMN, KAT6B, MAOB, CLNK, NRDE2, BRPF3, CLYBL, SMO, SCIN, INKA2, CD83, SLC13A1, ARHGAP32, PRDM16, EPHA7, SULT2B1, GLI2, TSPAN18, SLC16A5, PKHD1, SYK, GSN, TBC1D4, ABCG1, INPP5A, NFASC, DLG2, PFKP, HSPA12A, SYBU, ATP6V0D2, PHF21B, AATF, CFAP161, F13A1, CDK10, ACACA, DENND5B, CYTIP, PARP10, SLC16A9, NPNT, TRIM16, PTCH1, LDLRAD3, CMSS1, PTK2B, NEK6, PALS1, BOP1, VMP1, NFATC4, NINL, CCDC33, SCN8A, GJB1, RAB11FIP3, GPT2, FIGNL1, CA10, MAST2, PAPLN, CENPS-CORT, ZNF486, HERC2, CKAP4, MYO7B, NKAIN3, CDH18, PRAP1, DPEP1, ZNF385A, PELI2, PEPD, HS3ST3B1, ERI2, UPK1B, TCP11L2, NOL4, ZNF385B, PLOD1, ITGB5, RBM34, CCDC148, MLLT1, LRRFIP1, MTRR, SPNS3, STX8, ARHGAP18, SAFB2, SPRED2, FRY, UTRN, CNTN4, STK38, TFAP2A, CYP4F3, FAH, SERPINA5, GALNT17, SUPT6H, SEPTIN9, EHHADH, ZNF467, SECTM1, DOCK8, PITPNM2, UGT1A6, RHPN2, IRS2, ILRUN, ALCAM, UGT1A3, IRAG1, ELAPOR1, MARCKS, ARHGEF38, MINPP1, LRRC8D, ESRP1, PDE7A, C6orf132, SHISA3, RNF13, EDAR, FBXO28, BBOF1, METTL24, DNAJC15, WIPF1, DAO, BMPR1B, DMXL2, KCNJ1, CSPP1, SLC30A2, CLSTN2, AMMECR1, RMI2, LYRM4, RAB11FIP5, EDEM1, HMOX1, EBF2, ZNF331, RAB31, VAC14, KANK3, ZFHX2, ATN1, ERICH5, SH2D3C, GLTP, DNAJC16, ABCC6, PIK3C3, SLC34A3, AGT, DUSP8, RANBP3, LGALS3, PIWIL2, PPP1R16B, DDR2, TAFA4, MGAT5, BPI, RDH13, QPRT, SPMIP2, RAPH1, HIVEP3, INAVA, NUDC, PAAF1, CMTM8, EYA4, FBRSL1, MRPS6, C9, GLYAT, HTRA1, ZDHHC1, MEIS2, LDLR, NID1, ABHD2, FKBP5, NKAIN4, PPIL2, FOLH1, SHANK3, CPEB3, KIAA1191, SFT2D2, HMCN2, CSGALNACT1, UBR4, ADARB1, FAM120B, GABRA2, PDZRN3, EFHD1, CEP89, PXDNL, RYR3, SORD, ITGA2, LIPC, LMO7, RASGRF2, WDFY2, DOK4, IL6R, EFNA5, FOXN3, TNS4, PTGR1, CERS4, CARMIL1, RAB11A, MGRN1, DNAJC12, CSRP1, BAHCC1, FLI1, CASKIN2, PPFIBP2, ACVR1, MAL2, PANK1, USP30, CBARP, ALDH1B1, SLC22A13, HSD11B1, PGAP6, SMTNL2, PRODH2, GALM, SPIRE1, PCDHA2, ARHGAP42, KIRREL3, EHD1, WDR72, EVL, PWWP2B, TRIM14, WIPI1, QTGAL, ARK2C, FGFR3, SLC25A25, KIAA1549L, GIPC2, NFAT5, RASA3, RARG, ZNF423, NINJ2, LPP, CPNE5, ID1, HOXB8, LRRC37A3, ATP10A, GSG1, NEDD4, AKT2, PARD6G, SLC16A12, PALM2AKAP2, IGSF11, WDFY4, CNOT12, DDC, PHYHIP, CYP27B1, LTBP2, ADAMTS14, SKAP1, AKR1C3, NR4A2, SSX2IP, ARFGEF3, NAV2, NR4A1, CTDSPL, CYB5A, REXO1, ALKAL2, EPB41L3, SIRPA, ANKRD44, ASPNAT, DPP9, UNC79, ERMP1, SLC5A9, ELOVL5, NECTIN3, TMEM120A, TMEM37, RREB1, PLSCR2, ENG, PTPRD, GAS2L3, SLC14A2, ATXN1L, GOLGA4, PCDHA3, KIFC3, PROS1, NRXN2, EMCN, STK11, LLGL2, FLVCR2, TAF1D, CDH6, PKD1, TPCN1, DNAJB5, OGG1, CALCRL, BCL2L13, SIMC1, ITGB6, FAM53B, ABCD2, FAM171A1, TTYH3, AHRR, B4GALNT3, LHX4, TPPP2, VDR, FGD5, PADI2, RBPMS2, STON2, PRKCQ, INPP5J, LMF1, CRYBG3, SLC7A1, CNTD1, ZYG11A, BIK, PLCH1, RNF128, CCNYL1, ADGRB1, OSBPL10, FLNB, RBPJ, CLCNKA, UGT1A10, SLC44A2, RETREG1, PDSS1, SOAT2, CTXND1, PHACTR3, PAQR8, TLR5, SEZ6, C8orf44-SGK3, BAG3, CERK, PLEKHH1, XXYLT1, ZFYVE1, CALCR, AGFG2, PLCB2, CYP8B1, PCTP, ISG15, MCTP2, MARVELD2, BRSK2, SLC26A8, GFOD1, EPB41L4A, SPATA22, TSPAN5, PKNOX2, ACAA2, SMARCD3, KCNK5, NOTCH3, ST6GALNAC1, MLXIPL, LRP2, SEMA6A, FAM234B, SEPTIN8, RGS6, ATP6V0A1, SETD7, PCSK6, MICU1, RASAL1, STXBP6, FHOD1, VAPA, FBXL7, TRDMT1, CLDN4, ACP3, SLC22A6, RABGAP1L, HOXC4, RHOBTB1, WSB1, SLC22A15, PPP5C, GPD1, HDAC9, ADM2, CFAP57, LMTK2, LRP8, EPB42, VOPP1, ELFN1, ABCB1, GPATCH2L, ATP8B1, DLEC1, ACAA1, FREM2, DLL1, DHRSX, ARHGEF4, PROSER2, METRNL, CSRNP1, GTF2E2, PROM1, ISYNA1, LANCL2, FGFR4, SLC1A1, GALNT14, HS3ST5, COA3, ADGRG6, ARRB1, INSR, SLC36A2, EGF, POLD3, ADAMTS17, MAB21L4, SLC5A10, RGL1, SAMD4A, ZNF385D, FRMD4A, TK2, ABHD14B, ZC3H12C, USP40, ZFP36L1, FADS1, SSBP3, PFN3, TESC, SH3KBP1, UCK2, TUBB2B, MAP3K5, JHY, PMEPA1, EPHA2, SYN2, CRACR2B, DMGDH, PSD3, RCAN2, CSDC2, CPM, FAM20A, SMIM24, FOS, RNF10, GGACT, GPD2, ANGPT1, ZNF263, MAB21L3, DPP4, MPPED2, OSBPL1A, STAT3, PSAT1, NUMB, ETV5, GP5, C4orf51, SHTN1, NUBPL, BAIAP2L1, SFXN1, NXNL2, CYP2J2, PCED1B, ILDR2, SNAPC2, HAGH, SLC28A1, UNC5C, NCOA4, NTRK2, HRG, PPP6R2, SLC15A1, BCAR3, MORC4, TBC1D19, SNN, ACADL, LRATD1, SH3D19, AQP1, PKP2, RGL3, PC, RAB11FIP1, RAPGEF4, ATP6V1B2, LARGE1, ARHGEF17, SCAMP4, CERS2, KLHL6, NHSL2, HAO2, ST3GAL1, MYO5B, DOCK10, SERTAD4, ALDH7A1, PDLIM2, CACNA1C, ARHGAP6, NFIA, ACY3, MT1G, CDH3, CARS1, TERF2, F12, FYB1, BST1, ARHGEF18, LMTK3, EMP1, NRL, SHISA6, CAST, SPAAR, FERMT1, RABGEF1, DOCK1, COL15A1, TNFRSF25, DNAJC22, CYP1B1, KCNAB2, SACK1G, DAZAP2, EFHC1, AGAP3, PSMA1, HADH, ZNF816-ZNF321P, FSTL4, ZNF558, TRIM38, HIF3A, TMEM100, C19orf12, STRA6, INF2, ENPP1, BIRC6, RND3, SNTB1, ETS1, EIF3E, CNDP2, RAD51B, SPTBN2, SSTR2, HPGD, THSD7B, DTX1, HDAC5, ANKFN1, DHTKD1, CELF2, ALDH4A1, SCMH1, TMEM200A, P2RX4, RABEP2, NRCAM, AKR1A1, PRIMA1, CALD1, NR1H2, TMEM131L, MTHFS, MYO1B, MYO1F, GPC1, CD109, RASIP1, RFC1, TSPAN14, TPD52L1, TRPC7, MAP3K13, MRAS, SNRK, PHC2, CCN4, OBSL1, ANKS1A, PHF3, NXN, MEGF11, ST3GAL4, CACNA1H, HNF4A, ACO2, GPC6, CXXC5, TRIM71, PAPPA2, ITCH, CACNB4, PDZK1IP1, PPP1CB, PREX1, BCAT2, GRIK4, PAK1, LTBR, SLC6A13, ACKR2, RBKS, ZMIZ1, POLN, RCAN1, ESR1, TGFBR3, ST6GAL1, OXA1L, GALNT9, LGALS12, MACROD1, CD37, SLC6A6, SCP2, SPATS2L, KIAA1217, UGT1A9, EDC3, PLXND1, PRNP, EPG5, SSBP4, TJP3, ETNK2, SLC43A2, GLDC, DNAH6, HOXB6, ACE2, ADD1, CHST3, UBASH3B, LETM2, LSAMP, TUSC3, WNK1, FXYD6-FXYD2, MALRD1, UGT1A8, MAP3K14, LPIN3, NEBL, TINAG, TUB, RPH3AL, SLC36A1, RNF144B, ARPIN-AP3S2, MROH2A, TMEM25, LCLAT1, AGPAT5, TPST2, SRPK1, ELF4, APBB1IP, UGT1A7, ZYG11B, PAK6, COX19, GSTK1, CA4, SH2D4A, DAB2IP, ARRDC2, PKLR, PPP1R14C, RASGRF1, SULF2, FAT1, SLC2A5, FRAS1, UBE2H, PDPR, GNA14, PIK3AP1, MICAL2, SLC13A3, RNF152, MYO1E, VSTM5, AVEN, DGKE, CNOT6L, CEMIP2, GDA, FCAMR, METTL1, ALB, DHX35, AMPH, PTPRK, GATM, CHST13, FHL1, SUGCT, WDR1, DENND2B, C13orf42, RASSF3, EPN3, CC2D2A, SNX7, NLRP6, ASTN1, TANGO6, AGMAT, MB21D2, BCHE, GYPC, CGREF1, CNTN1, CTBP2, ME1, TMEM164, STIMATE-MUSTN1, MGAT3, SNX29, TECRL, CCNY, WDHD1, ZFPM1, UGT1A5, ADAMTS16, MXD4, MYO1C, GLI3, LASP1, NDRG2, COL27A1, PKD2, MYO5C, PLD1, KRT86, GPRC5B, RHOBTB3, DNMT3A, MTFR1, HSPA2, IL23R, ABCD4, ADAMTS5, UNC5B, CTSB, RASGRP1, ZNF98, TUBA1C, STEAP1B, VGLL4, FOXJ2, UGT8, KIAA1614, OCA2, KIF26A, PCDH7, SCUBE1, NIT2, APH1B, ASB15, NUDT13, RASGEF1A, LRRC4C, PRKD1, SPIRE2, BRD3, BLTP2, GOSR2, RAB11FIP4, OTUB1, ANXA2, SEC16B, MYOM3, DIPK1A, QDPR, ABCC4, ARHGAP10, S1PR3, ERICH1, FIGN, TET1, RUVBL1, ZNF532, ELL2, SORL1, CDK6, RRAS2, STC2, SLC22A12, CATSPERG, AHNAK, C16orf96, ALDH1L1, CFDP1, ESPN, SLC37A1, RAB5C, SLC12A1, TMEM62, XKR9, CLEC16A, TMEM106A, PSMB7, ZGPAT, FAAH, PDE3A, ZBBX, SLC30A4, RNF24, ASPA, BLNK, STRIP1, NIPSNAP1, ZC3H12A, PRDM11, AFAP1L2, WIF1, NEURL1, SCRN1, PFKFB3, VAV3, APOE, MMP20, GNAS, PLEKHM3, CADM1, VWA3B, SERPINA3, WWOX, PRKAR1B, NPL, DGKB, SEL1L3, GPT, NT5E, PUM3, MAPKAP1, TRIM44, KCNC3, CLCN5, KCNN3, PIGL, DUSP1, TGFBR2, ACSL4, TBC1D22B, AK4, SMG6, RTN4, FLNA, RPTOR, GPR160, ZNF511-PRAP1, LARP4, COL18A1, MTCL2, MT1H, OSBPL2, C1orf167, RFESD, NPR3, BAIAP2, TACC2, CPA5, USP10, BBC3, CMIP, PEX5L, CRTC1, SLC9A3, BNC2, TRIB2, TDP2, ATP6V0A4, KIAA1549, C12orf60, CHST11, ATP9A, DPP3, UBE2E2, ANKRD9, ACBD6, CAMK2G, VAV2, S100A10, CORO2A, SYT13, ZC3H3, MAP3K15, BBOX1, RCN1, WDR70, IL17RB, EYA2, IQGAP2, PGAP3, SORBS1, RAB3IL1, CRADD, STBD1, PCK1, ENPP2, HOOK2, BICC1, FMNL3, SLC19A1, PCK2, SACK1B, CLCNKB, TOMM20L, KCNE3, KCNIP3, INPP4B, ATF3, PBX4, IGFBP4, RNF212B, TFDP2, GALNT2, ANGPT2, ADRA1B, TRHDE, GRIK2, SNX5, SULT1E1, LSM3, ALDH6A1, DHDH, AP3S2, LIN52, ARSA, SREBF2, GRB10, FMO1, SEMA4C, TMBIM1, NGEF, SLC9A1, SLC5A3, TANC1, SUN2, CRIP2, PCDHA1, LCP1, CXADR, OTOGL, ALDH3B1, ZBTB7C, A4GALT, VNN1, ENTREP1, CRMP1, SLC9A5, GHRHR, SLC38A1, ADK, ACLY, MPST, PLPP4, TRIM6, ERRFI1, SORCS3, DCDC2, SH3BP2, PRTFDC1, GCLC, BRD9, HOXB3, MFSD6, RIN3, ARHGAP8, HSPG2, WDR59, ACOT6, AOC1, VWF, NEGR1, NIBAN2, WNK4, MAF, BPHL, RNF19A, SPTB, MAGI1, ASIP, SOX12, MCFD2, NLGN1, CTSD, PLSCR4, CARM1, PRDM2, MTA1, PATJ, TMEM132E, SLX9, MYO3B, PRDM9, B3GLCT, TBC1D10A, CALML4, ARHGEF3, FAM110B, CLASP1, NUAK1, MARCHF9, COL4A5, CUEDC1, TLE5, MYOF, ITPR1, NHSL3, MYO16, FCHSD2, MSI2, SARDH, ST8SIA6, PLOD2, COBLL1, GASK1A, ABI3BP, HSPB7, SNED1, B4GALT4, GSE1, ASPSCR1, DHRS4, RNF150, SLC25A42, CLIC5, UGT2B7, CHAD, STIMATE, ATP2C1, PITPNM3, PXK, TMT1B, TBX2, HNF4G, PCSK5, CRACDL, RRAGD, PSPH, SIX4, PARD3, EHF, CFAP46, PIGU, SFRP1, NR3C2, SLC2A2, ACOT13, SH3YL1, GGT1, IARS1, NLN, PLCL1, SCNN1A, RNF157, MVB12A, DSCAM, CAPN2, CAMK1, ANKRD55, FGGY, PLEKHA7, TIMP2, UGT1A4, ARHGEF39, ULK4, REEP3, MAFK, IKZF4, SACK1D, KSR1, ADAT3, NEO1, TTC28, PLB1, CA5A, IGF1R, KITLG, FRK, ARFGEF2, UXS1, REC8, CLDN2, SIPA1L3, TBC1D9, CTTNBP2, MYOM2, CAPN15, ATG7, COL22A1, BKGD, EPN2, ETV4, MECOM, MLIP, CFAP221, CWF19L2, PPARA, NDST1, PLS3, STPG4, NUGGC, DNAJC5B, ITPRIP, SERPINA1, SORCS1, L3MBTL4, LIME1, LRRC8C, POR, TMEM72, SIM2, DUSP5, CCDC146, TRIM6-TRIM34, ATP1B1, TMEM192, SLC7A7, AIF1L, BIN1, CCER1, SLC4A5, THSD7A, HOXB7, FXYD6, PPP1R21, IGSF9B, ZDHHC14, SLC43A1, NOX4, SPTBN5, SFXN2, ZNF804B, AGXT, DUS2, TNRC6A, GHR, COL19A1, AFG1L, PPFIA3, A1CF, METTL8, RTKN, GRID2IP, ZNF33B, TFPI, CHD3, NLRC5, LPAR6, PAPPA, DCLK2, ST7, LAMA3, GRM7, MNMIP1, TNR, ZFHX3, HHAT, SELENOP, CLPTM1L, ATP2B4, TMEM184B, TNS1, SGF29, ARHGAP26, APOLD1, KHK, CDK3, NR4A3, MBD5, AP1S3, SLC12A6, CCDC12, LEFTY1, NT5DC3, GRIP1, STAU1, LIAS, SERPINE2, DERA, DOCK11, LMNA, NAA11, COL4A6, ARPP21, NFIB, DAAM1, PTH2R, GUCD1, CDHR3, GNE, KCNK10, ECHDC2, SHROOM3, GAD1, NPAS3, TRAF5, GALK2, GAK, EXOSC7, ANKS4B, HPSE2, SGSM1, GOLM2, PHAF1, TLN2, TRIM15, UNC5D, RBM26, PKDCC, IDNK, FADS2, DLG1, CCNJL, CES3, FRMD5, VPS8, GPR155, AGPAT3, ASB13, HTR2A, EPS8, GABRB2, ADAMTSL3, SCAMP2, RTTN, SLC66A2, RHEX, CAPN3, R3HDM2, CDC42EP3, TPH2, KCNH7, ZP3, PTGER3, CLDN12, CLN6, ENPEP, AQP11, NUDT3, DEGS2, HNF1A, MAP7, RIMKLB, CCDC93, DLG3, MAST3, ACE, NOS1AP, RB1, ASS1, COL13A1, DPF3, GAS6, G6PC1, PKM, KCNG2, TSKU, ASAP2, ADGRA2, AIG1, MBOAT7, NT5DC2, ZNF775, CRTAC1, RNF186, SRGAP3, ZC3H7B, MEF2C, PLEKHA5, ABCC1, ABHD17C, CKB, VSTM4, FGFR1, PDE8B, LAMP1, PSMD9, ISM1, SERPINA6, FBXO21, PLAAT3, KIF21A, GLYATL1, ALPL, PFKFB2, CIRBP, SLC45A4, KCNK13, SLC46A1, LRRC75A, SDC1, FAF1, DDR1, PIP5K1B, TANC2, HOXB9, CDC42BPA, SCARF1, SLC12A8, BICRAL, PDE1C, CIC, ABTB3, FUT3, KDM4C, CLIC4, P4HA2, KCNJ15, LMO2, CSTF3, SMIM5, NFATC2, FLT3, DDX46, GRIK1, IP6K2, BLVRA, PLEC, MBD3L1, SLIT3, SLC17A1, NHERF1, ALDH2, ADAP1, MYZAP, COTL1, UROS, HOXD3, SAMD11, SUGP2, PNPLA1, GMNC, AKAP13, SUCLG1, SLC25A18, ABLIM3, TTC21B, TMEM63A, KNG1, ABRACL, EEF1AKMT3, KMO, CFAP61, AOX1, MYO10, GDF7, ARHGAP27, TRPS1, CACNA2D3, TAF1B, ZFAT, ATF6, COA1, KCNH6, NPSR1, FUOM, HIBCH, ALPK2, SZT2, ADAP2, CCDC6, FRMD4B, SIL1, PTPRF, PIAS4, SMAGP, ROR2, NFATC3, MARK1, PILRA, MTARC2, GABRB1, SLC22A3, TBC1D8, PDIA5, FOXP2, IL10RA, DPYSL2, CCDC80, DDX10, ABHD14A-ACY1, DLG4, CAV2, EPAS1, HACL2, MEIOB, CHDH, LRRC28, HDDC2, EPHX1, SLC39A14, UMOD, SNX30, FGF5, OCLN, ARB2A, HBG2, NR1H4, ADSS1, CHFR, PDSS2, ADAM19, ZBTB16, SH3GL2, GSS, UNC5CL, DTX4, TSHZ2, AHCYL2, ACSM5, TMEM132C, RNF216, NBAS, SCN3A, ATP2B2, EHD4, ERBB4, SOBP, NRK, SPON1, ADCY2, PLA2G12B, AEBP2, CSMD2, SLC23A3, TRIOBP, SLC6A19, TRIM65, TK1, SIAH3, DOK5, KCNQ1, CEP170B, CRYL1, PXYLP1, RNF121, TMEM52B, XPNPEP2, FAM124A, MRGPRF, DNAJC6, GPX3, IL10RB, KCNC4, SLC16A1, FTCD, IRF6, TSPAN8, GNG7, OSBPL5, CD58, SEMA3D, PRR36, LEF1, CDYL, GRHPR, SYNGAP1, CCDC200, PPP1R36, EPB41L4B, TTC38, CXCL14, WDPCP, RBM47, CRYM, GSDMD, SUSD4, UBTD1, ACTG1, PDE1B, SH3GLB2, RIOX2, ENTPD2, TRIM2, VTCN1, GNGT1, DTNBP1, NUCB2, ABR, PDLIM5, GRID1, ITSN1, SEC14L1, ATP2A3, ENTPD6, GFI1B, TMEM26, PYGB, MYLK4, KLHL26, CDH23, SNRPB2, IP6K3, XYLT1, ERBB3, ABL2, TMCC3, COG8, PARM1, IL36R, ALDOB, PRUNE2, PDZD2, FBLN1, PRR5, BSND, DIP2C, FA2H, PTPN13, ACOT12, COL26A1, LINGO2, TOX, RGS9, BCAS4, KLHL3, CHN2, EVC, GK, SMUG1, STAT5B, NR0B2, SNORC, SBNO2, HS6ST2, SERPINF2, PPP1R1A, RALGAPA2, NR3C1, ZNF586, CD9, GNPDA1, IQGAP1, SIM1, LAMC2, OVOL2, TPCN2, REEP1, ADAMTS12, RNF130, LOXL2, PLA2G4F, RFFL, PPP1R37, ZC3H12D, AGPAT4, UST, SLC47A1, SLC25A48, BICRA, VSIR, TPST1, SLCO2B1, ME3, CNTNAP5, CACNB2, AGMO, ARSF, TNIP1, SYT7, GRHL2, NOS1, ATP1B3, KDM2B, HLCS, VANGL1, ACADSB, SMARCC1, NDFIP2, IRS1, GRM8, OSBPL6, DIO1, SPATA9, CMBL, NEXMIF, INO80D, OXR1, TMEM94, B3GALT5, GMDS, FAM184A, EBNA1BP2, TFAP2B, BHMT2, HSD17B2, ALDH3A2, RGS7, NFATC1, GPAT4, SLC10A2, AR, SYNJ2, GFPT2, SLC22A5, ABTB2, CNNM2, MAML3, SLC22A4, INPP5F, SLC17A3, UMAD1, IL22RA1, PRLR, CIT, TMTC4, SLC47A2, NAALADL2, EPHB2, CPNE6, ATF7IP2, FMN1, LTBP4, WNT5B, KCTD1, ACSM2B, SLC16A4, FGF9, BFSP1, TREH, SORCS2, SGCD, NBEA, SLC25A10, SLC17A5, IRAG2, SFMBT1, BEND7, ERI1, NELL1, MAP3K6, RANBP3L, TOM1L2, MYL3, KIF26B, ATG16L2, PHACTR1, PLEKHM2, KIF13B, MDGA2, MAPKBP1, SLC60A1, TRNP1, AP1M1, ACMSD, MOCS1, ATP13A3, SLC27A2, KIF5C, DENND11, SPATA13, ABCA2, ZNF551, SSBP2, CPXM2, HMOX2, GREB1, UGT3A1, CHCHD6, BNIP3L, FAM47E-STBD1, RIGI, USH1C, MTSS2, GALNTL6, RER1, PDE9A, HDAC4, DLST, LPIN2, PRKX, PTPN1
